Paper: PMC4047478
Source: Rummagene, which extracts columns of genes from supplementary tables. Genes are given as human symbols even where the study used another organism, and not in the table's order.

Column: supp_M113.037465_mcp.M113.037465-3.xlsx-UPLC-Gene
Caption: Supplemental Data
Genes (9): TAB1, ST6GAL1, IKZF1, FUT8, ELL2, SMARCB1, MGAT3, SYNGR1, B4GALT1

Column: supp_M113.037465_mcp.M113.037465-3.xlsx-xCGE-LIF-Gene
Caption: Supplemental Data
Genes (9): SYNGR1, SMARCB1, PFKFB3, IKZF1, MGAT3, C1orf94, TAB1, FUT8, ST6GAL1

Column: supp_M113.037465_mcp.M113.037465-3.xlsx-MALDI-TOF-MS-Gene
Caption: Supplemental Data
Genes (7): SYNGR1, ST6GAL1, SMARCB1, TAB1, FUT8, MGAT3, IKZF1

Column: supp_M113.037465_mcp.M113.037465-3.xlsx-LC-ESI-MS-Gene
Caption: Supplemental Data
Genes (11): MGAT3, ELL2, TAB1, FUT8, BAIAP2, B4GALT1, SYNGR1, DERL3, ST6GAL1, IKZF1, SMARCB1
